Source: Rummagene, which extracts columns of genes from supplementary tables. Genes are given as human symbols even where the study used another organism, and not in the table's order.

Genes (158): HSP90AB1 IQGAP1 FXR2 HNRNPA3 HNRNPK SAFB2 PABPC1 U2AF2 S100A6 RPL24 RPS19 RPS16 HNRNPC EIF2AK2 RPL23 HNRNPUL1 TOP2A MTDH TAF15 HNRNPH3 FUS DKC1 TUBB FASN PA2G4 EIF3A RPS8 SNRPA1 MACROH2A1 RACK1 HNRNPF LDHB FLNA PABPN1 RPS27 RPS2 LDHA RPS15A YBX3 VIM HSPA8 UPF1 RPS13 RPS23 RPL11 RPS7 PLEC HNRNPM CDC5L DDX39A PKM SSBP1 SRSF7 MKI67 BANF1 HMGA1 RBMX RPS11 DDX17 RRBP1 YBX1 PABPC4 RBMXL1 NUMA1 RPL9 STAU1 ILF2 HNRNPA0 TOP1 NIFK SPATS2L RPL27A HNRNPL RALY RAB7A RPS3 PTBP1 EEF1G SRSF9 GNL3 MAGOHB HNRNPAB RPA1 SNRPD1 CORO1C NPM1 HNRNPU RPL5 RPS4X HNRNPDL HNRNPR H4C1 LARP1 SRP14 PRPF8 XRCC6 DDX21 H1-2 NAT10 RPS14 RPL13 SYNCRIP RBM8A MSN SRSF10 SLC16A3 CFL1 SERPINH1 RPL23A HSP90AA1 RPS17 RPL10 ILF3 DDX39B HNRNPA2B1 HSPA5 DHX9 RPL10A EEF1B2 RPL3 RPS3A EIF4A3 NOP2 FXR1 ACTG1 ALYREF KHDRBS1 RPS18 PRMT1 ELAVL1 H3-7 MYH9 SAFB LMNA ENO1 FBL SSR4 SLTM HNRNPH1 RPL7 SNRPD2 RBM12B MYOF RPS25 ATP5F1A RPS24 SRSF3 NUCLEOLIN DDX5 HNRNPD TRA2B KRT18 ZNF326 RAN ATP1A1 EEF2 CLTC VDAC2
Column: 41556_2023_1141_MOESM4_ESM.xlsx-Supplementary_Table_1-Unnamed_3
Caption: Table 1. HNRNPC interacting proteins. Table 2. Nucleic acid sequences used in this study. Table 3. HNRNPC binding sites (or matched scrambled sequences) used for MPRA

Genes (194): SPATS2L MSN SNRPD3 RPL27 DDX56 EEF2 ATP5F1A ELAVL1 VIM CAPZA1 NOP2 RACK1 STAU2 HNRNPA3 NGDN GNL3 RBMX MKI67 EEF1G RPS18 HNRNPF EIF4A3 FBL RPL6 RPS23 H4C1 PARP1 RPS7 HNRNPR PTBP1 FXR1 AHCTF1 YWHAZ RPS25 HNRNPA0 PRMT1 LDHA RSL1D1 SRP14 HNRNPAB DYNC1H1 RPL18 TRA2A SYNCRIP RPL27A FXR2 RPS4X RPL31 PA2G4 PRRC2C MYH9 LMNA PABPC4 GAPDH TUBB HNRNPDL ATP2A2 PABPN1 RPL8 RPL5 HSPA5 RPS15A HNRNPH1 CFL1 HNRNPH3 DHX15 DKC1 SAFB EIF3A VCP RBMXL1 LDHB IQGAP1 EIF4A1 BANF1 RBM12B MTDH RALY RPL11 PGK1 PHB2 ALYREF ZFR DDX39A MACROH2A1 CDC5L RPL4 RBM15 GTPBP4 BRIX1 NUCLEOLIN RPL10A RAB10 RPL19 PABPC1 HMGA2 FUS LBR HNRNPUL1 LYAR PKM HNRNPU SSBP1 ENO1 HNRNPM EIF2AK2 HNRNPA2B1 DDX17 TWF1 HNRNPL EBNA1BP2 VDAC1 KRT18 DDX3X DDX39B TUBB4B SLTM FLNA HSP90AA1 SND1 RPS2 SRSF9 RPS17 RPL7A STAU1 RPL7 PSIP1 HNRNPD PHIP SNRNP70 SRSF10 RBM34 SLC25A5 DHX9 YBX1 POLDIP3 HSPA8 RPL9 ARCN1 SNRPD2 RPL22 RPS24 HSP90AB1 SAFB2 TUFM PPIA RRBP1 SNRPD1 TOP2A LARP1 RAN RPL23A TOP1 ZNF326 RPS16 MYOF RPL10 UPF1 ABCF1 SNRPA1 TAF15 SRSF7 SART1 ILF3 RPS14 NIFK NPM1 TRA2B TMPO RPS3 NAT10 HNRNPC PRPF8 CORO1C PLEC RPS3A RPL3 DDX5 SERPINH1 XRCC6 HNRNPK RFC1 MECP2 YBX3 SFPQ HMGA1 NOP56 CDC42 RPS11 RPS8 KTN1 KHDRBS1 DDX21 EIF3D
Column: 41556_2023_1141_MOESM4_ESM.xlsx-Supplementary_Table_1-Unnamed_10
Caption: Table 1. HNRNPC interacting proteins. Table 2. Nucleic acid sequences used in this study. Table 3. HNRNPC binding sites (or matched scrambled sequences) used for MPRA

Paper: PMC10264242
